Paper: PMC12748892 (part 2 of 2)
Gene lists read by software from the paper's tables and supplementary files (Rummagene). Names were converted to human gene symbols, whatever the organism studied; row order is not kept.

Column: 41467_2025_66755_MOESM4_ESM.xlsx-SD9_-_Sex_Interaction-Unnamed_4
Genes (36): HSD17B10, HHLA2, PGF, RETN, LYVE1, GCKR, CA1, STAT1, S100A9, GFRA2, CYP3A4, FCRL3, HDGFL2, CCNB1, TNFRSF18, CXCL13, SPARC, EDAR, ADAMTS4, IL2RG, FSTL3, CDNF, PAPPA, LYZ, TKT, IL5, SPHK1, TPI1, DKK4, PTK6, LCN2, CCL20, RPS27A, CCL22, CDH15, IL22RA2

Column: 41467_2025_66755_MOESM4_ESM.xlsx-SD12_-_Multi_5_Groups_-_Black-Unnamed_4
Genes (1201): DHH, IL6, TNFRSF1B, TKT, EDA, COTL1, ZAP70, MASP1, SPOCK1, CCL16, CNTFR, FCER2, ALCAM, ROR1, DSC3, MMP16, CST5, NGF, SERPINA5, LRRTM1, L1CAM, CPNE1, KNG1, CCL1, TPI1, UFM1, CA10, PAK5, ICAM2, IL3, IL18RAP, IGFBP3, MET, F2, PF4, SOD1, MSR1, MAPK3, NAPA, CMPK1, LIN7B, LTA4H, F7, YES1, CPE, ZNRF3, RSPO4, IL17RA, BCL6, IL1A, ABL1, ACE2, CHI3L1, MFGE8, LGMN, CXCL10, TP53, HP, PGLYRP1, SEMA3E, FGF2, HPX, PRSS2, CHIT1, CHEK1, HMGCR, HGF, EDA2R, CDH5, TNFRSF21, DDR2, MCL1, TNFRSF10A, CCL24, F11, S100A12, SUMO3, LGALS4, GFAP, TFF2, SNX4, PRDX6, LILRB2, PGM1, FLRT2, FGF1, COL23A1, STC1, IFNGR1, EHMT2, PIK3CG, FCGR3B, CFHR5, PAPPA, CSF2, PARK7, PTPN2, SHH, IL10, THBS1, FGF12, UBE2L3, SHBG, HRG, RNF43, LRP8, CLC, FLT3LG, IGFBP4, IL17RC, BGLAP, PA2G4, CCL21, IL10RA, SYNCRIP, EFEMP1, CST6, WFIKKN2, CNTN4, PPA1, HSD17B10, RASA1, AFM, SLAMF7, RTN4R, VAV1, BIRC7, MST1R, PES1, ARTN, MMP3, IL36R, BTC, TNFRSF10B, FASLG, CCL4L1, IL13RA1, SERPINA6, MATK, RAC1, PLXNC1, ANP32B, PGK1, SCARF2, CD200R1, CLU, MAPK9, CYCS, CTSV, ICAM1, GFRA3, PTPN1, AIF1, RSPO3, FGFR4, BGN, BST1, RELT, NRG1, RGMA, GSTA3, BID, PLA2G10, GAS1, SFN, SSRP1, PPIB, MMP10, KLK12, DCTN2, POMC, MSTN, SELE, MRC2, CLEC1B, GDF5, SMAD3, BCL2, BCL2L1, SIGLEC7, JAG1, BDNF, PDE1A, IL10RB, MPO, CLIC1, THPO, LBP, TNFSF14, MAPT, CCL3L1, GPC3, HDAC8, IMPDH2, PTK6, EFNB3, CA3, HMGN1, SEZ6L2, WFIKKN1, TYK2, S100A9, TNFRSF9, NACA, PLA2G1B, PTN, HSPA8, AGRP, CFC1, GSTP1, ICAM3, SPTAN1, IGF2R, CNDP1, IL36B, LRP1B, TPO, HIF1A, CCN2, CCL14, DSG1, KLK11, IL17B, PRKCZ, COMMD7, CCL17, NBL1, KLKB1, CCL7, CASP10, CSF3R, IRF1, AIP, TPT1, CRTAM, RARRES2, NPPA, KRT18, FGF6, PRKCI, GOT1, LCN2, PTHLH, VSIR, IFNG, MAP2K2, KLK4, FAP, NAAA, DKK1, SFRP1, SPINT2, CFD, SPHK2, LDHB, EPS15L1, ANXA6, CRYZL1, IL7, VEGFC, HJV, HMOX2, PLA2G2A, CAMKK1, TGM3, REG1A, EPB41, ARSA, KLK6, ADAMTS4, FTCD, IL36A, H1-2, CTLA4, ETHE1, APOL1, MIF, MMP9, GH1, IFNA10, KEAP1, PRLR, PRKCB, TF, DYNLL1, SHC1, ANG, SELP, AHSG, TACSTD2, SERPINA4, BSG, ULBP2, IL27RA, GPNMB, PFDN5, PIM1, ACP1, CCL22, PRSS1, PDK1, LCORL, APOD, IL6R, LMAN2, XPNPEP1, ACVR1B, CAPG, PRTN3, CHL1, IL17D, PRKCG, PSMA2, RETN, IL12RB1, JAK2, AKR1A1, EIF4A3, BMPR2, DYRK3, NRCAM, FGR, KLRK1, EFNA2, HCK, ULBP1, DDX19B, FOLH1, SKP1, ARSB, F10, SLITRK5, CX3CL1, CD207, NOTCH2, PROC, NAGK, VTA1, CCL13, KIT, EGFR, EPHA2, UBE2G2, KIR2DL4, OSM, SERPINA3, H2BC21, CLEC7A, CNTN2, ALB, IFNL1, LSAMP, ENTPD3, UNC5D, IL6ST, AKR7A2, CCL26, CST7, PAFAH1B2, IL17A, IL12RB2, C1R, CD93, ENO1, ULBP3, CRELD1, ANXA2, CCL2, BOC, PGD, IMPDH1, MMP1, CD209, MAPK14, DDR1, CTF1, MAPKAPK5, CDON, TOP1, RPS7, TNFRSF8, LRRK2, GPI, FGF5, SIRT2, IL19, JAML, KIF23, KLK5, IL17RD, CDH6, ENG, SELL, NTRK2, FST, TNFRSF17, MB, SEMA6B, IL37, CAMK1D, S100A4, LEP, BCL2L2, KLK13, SERPINA7, IL25, MMP14, MEPE, ANGPTL3, FABP5, LY86, ADCYAP1, TAGLN2, FCN1, GHR, RGMB, EPHA10, IL9, PRKCQ, OCIAD1, APOE, LYPD3, PLK1, KLK7, ADIPOQ, ARID3A, ANGPT4, CEBPB, CTSE, GPC6, PON1, PRSS22, CADM3, ADGRG5, MYC, IL3RA, CCDC80, DDC, CD244, TNF, FRZB, CD40LG, STAT3, CNDP2, S100A7, CASP3, PKM, SOD3, YWHAZ, HBEGF, EFNA5, AIMP1, AMH, PDGFB, SNAP25, HPGD, BAD, FGF19, STX1A, ADM, RPS27A, CD5L, SPINT1, MAP2K3, PRSS27, HINT1, ADAM9, UNC5C, TPSG1, ARG1, MMP17, PGF, POR, PI3, CD47, IL1R2, LY9, SERPINA10, FER, DNAJB1, CXCL13, GPC5, MAPK1, OAS1, NCAM1, PRL, SLPI, PRDX5, HDGFL2, CYP3A4, IL15RA, TNFAIP6, TIMP2, ESD, SCARF1, NTF4, PSME3, RAC3, NME1, BCL2A1, LDLR, GDF11, DBNL, NOTCH3, NEGR1, KIRREL3, IGFBP7, RPS3A, TNFSF18, PDGFRB, CD86, NR1D1, MSLN, RPS6KA3, PECAM1, GFRA2, NTN1, ALDOA, FGFR2, SECTM1, APOM, ABL2, MMP8, H2AC25, SIGLEC1, CTSA, IL22RA1, GDI2, TPM2, STK17B, CCNB1, METAP1, HAAO, MAPKAPK2, CRIPTO, LRRTM3, UFC1, JAM3, NME2, CXCL1, RB1, ISLR2, COL8A1, PROK1, CTSD, STIP1, IL22, HNRNPAB, TNFSF8, NTRK1, JUN, ING1, UBE2N, SLC25A18, GNS, GRN, BRF1, B2M, TXNDC12, EPO, TNFSF12, LRIG3, MYBPC1, IL22RA2, SNRPF, UBC, PLXNB2, CHGA, STAT1, PTGS2, CD55, IGFBP2, EFNB1, IL16, PLAT, CCL25, IGFBP6, DCN, SMOC1, FGF9, CDNF, AZU1, WIF1, MDK, INSR, FGFR3, CSF3, NCR1, SLAMF6, LPO, PTK2, CFB, MDM2, P4HB, FGF7, PIANP, RET, CA1, CSK, MAPKAPK3, PRSS3, CCL19, PDE2A, FGG, CLEC11A, PRKCA, TGFB2, PDGFRA, SRC, PYY, RBM39, IL18BP, ERP29, CHRDL1, FLRT3, SFTPD, MICA, GCKR, SERPINC1, ADAMTS5, STAB2, HK1, LMNB1, SERPING1, ASGR1, EGF, RAD51, IL2, ADSL, TNFRSF1A, HHLA2, BPI, CCL8, NRXN1, IL1B, LEPR, GRB2, FGF23, KDR, CD36, NTN4, PDCD1LG2, VIP, GZMB, HGFAC, APCS, TFF3, PDE9A, TNFRSF14, THBS2, GPD1, C9, PTH, NTRK3, PDGFC, GDNF, NTF3, IDS, MST1, VWF, EEF1B2, ERBB2, RNASEH1, BCAN, CPB2, TNFRSF10D, FLRT1, IGFBP1, FCGR1A, SMAD2, PAK6, AFP, PDXK, DPT, AMN, IL1RN, GP6, MAP2K1, CTSS, PCSK9, XRCC6, CDH1, STUB1, EPHB4, SIGLEC9, GDF15, APP, TYMS, MAPK12, CNTN1, CA9, KLK14, SERPINE2, PROS1, FGF10, PPY, GZMH, NRXN3, TNFRSF6B, IL7R, NXPH1, TGFBI, MICB, CHEK2, CRK, H2AZ1, PDE5A, KYNU, GHRL, GDF9, GAPDH, VTN, PDE3A, OLFM4, CFP, GPC2, ERBB3, TFPI, CTSF, CD83, ADAMTS13, CDC37, LGALS3, AMIGO2, ERBB4, CST3, CD33, TGFB3, IDUA, DAPK2, XCL1, LCMT1, IL20RA, CST1, TNFSF4, SIGLEC14, SET, CSNK2A1, NOG, SLITRK1, GCG, CHST2, ECM1, TNNI3, CD63, TNFRSF4, HNRNPK, RAN, AGT, HAVCR2, APOA1, GRAP2, ICAM5, USP25, CSRP3, ADAM12, WNT7A, MDH1, NUDCD3, GSN, ACVRL1, CTSB, EDAR, FCGR2A, HNRNPA2B1, PPIE, NCK1, SCARB2, TBK1, FYN, PSME1, NOTCH1, ENTPD5, IFNA7, PPIF, PEX5, TYRO3, MMP7, KLK8, CDH12, CCL3, CD109, CD177, COLEC12, ROBO3, IL23R, SEMA6A, IFNAR1, IL4, TMPRSS15, IL2RG, CTSG, CDH2, PPID, PTPN6, CD163, RXFP1, MUC1, CAMK1, DPP7, FLT3, PSMA1, EIF4G2, CTSZ, RSPO2, PDIA3, SIRPA, AGER, EIF5, FCGR2B, FSTL3, IL13, C3, KPNA2, THBS4, DSC2, PLA2G7, SMPDL3A, DKK3, LUM, RBP4, NRP1, FABP1, CCL15, LYVE1, CD200, YWHAQ, VEGFA, IBSP, LTA, IGF1, EFNB2, LAYN, EPHB2, TFF1, F3, OMD, CDC42BPB, BCAR3, CFH, MAP2K4, FGF4, PPIA, TGFBR2, TIMP3, SIGLEC6, LIFR, EPHB6, BMP10, LRPAP1, IGF1R, FSTL1, METAP2, MED1, ROBO2, FGF8, GPT, TGFB1, FN1, PDE4D, CXCL11, CXCL16, EFNA3, GP1BA, MIA, FCRL3, IL5, PPBP, BMP7, KPNB1, C1QBP, GFRA1, MMP2, AGR2, TNFRSF11B, TNFRSF19, IL34, BMX, STAT6, CNTF, CD38, SPARCL1, TPM4, SST, PTEN, CAMK2B, MPL, VEGFD, NSFL1C, TNC, EIF5A, AK1, TPSB2, PIGR, CXCL9, HSP90AB1, SOST, FAS, COLEC11, CRLF2, FGFR1, IDE, PDE7A, IL1RAP, TSLP, KLK3, CTSC, TNFRSF13B, HEMK2, FCAR, MATN2, NAMPT, SCGB2A1, ATP5F1B, HS6ST1, PLA2G2E, ANK2, PSPN, COL18A1, A2M, MMP13, IFNA2, MMEL1, BMP1, CD80, FETUB, IGFBP5, CA6, IL1RAPL2, HSPD1, ADAMTS15, CDH3, SH2D1A, IL33R, PTPN11, LGALS8, NANOG, GRK2, ATP5PO, ITIH4, NCR2, LGALS3BP, DLL4, CFI, NCR3, PIAS4, CD226, TLR4, PLAUR, IFNL2, GREM1, GNLY, DYNLRB1, LTF, STK16, PLCG1, FCN2, ASAH2, MATN3, ANGPT1, CCL20, TNFRSF18, HAT1, NLGN4X, DNAJC19, AREG, BTK, SEMA3A, GRP, HSPA1A, PLA2G5, CCL28, CST2, SERPINF2, HMGB1, DKK4, EIF4H, ANGPT2, AURKB, MMP12, SPP1, EPHA1, F9, NPPB, MRC1, RPS3, PPP3R1, IL17F, SERPINA1, SCT, BMP6, IL20, MAPK13, LGALS2, PEBP1, OPCML, WNK3, CAMK2D, KIR3DL2, H3C1, CST4, DUSP3, FUT5, CDH15, CCL23, S100A6, ENO2, YWHAE, CKAP2, ENTPD1, EPHA3, SEMA5A, JAM2, ADAMTS1, PCNA, TEK, ESAM, HIBADH, AURKA, PGAM1, IFNGR2, ACY1, ELANE, JAG2, SPON1, FAM3D, TGFBR3, DIABLO, FGF17, UCHL1, NID1, BMPER, CFL1, TPM1, FAM107A, ERAP1, CCL5, CA4, MAPK8, KREMEN2, CSF1R, EIF4EBP2, NID2, GZMA, CHST6, INHBA, CTSH, DKKL1, PSMD7, C6, ECE1, CXCL5, IL1R1, CNTN5, SERPIND1, C7, TBP, TIMP1, PRKACA, CD4, BIRC3, LYN, CRISP3, SBDS, CADM1, HIPK3, FGF16, HSPB1, BIRC5, MAPK11, MSN, TNFSF13B, MBL2, CHKB, SPARC, CRP, AKT2, TNFSF15, TNNI2, LILRB1, IL4R, EREG, IFNB1, GDF2, LCK, DLL1, FGF18, KLRF1, EFNA4, FABP3, CD274, INS, DCTPP1, CAT, CCN6, LRP1, MBD4, CA13, PDXP, CDKN1B, SERPINF1, POSTN, REN, SGTA, BCAM, TIE1, SOD2, CBX5, IL18R1, IL2RA, CAMK2A, PLAU, LTBP4, PDPK1, CKB, NRG4, IL5RA, ENPP7, SNCA, UBE2I, CAST, CA2, CXCL8, KIR3DS1, TNNT2, LYZ, CCN4, HAPLN1, PSMA6, FLT4, CD70, ANXA5, SAA1, SPHK1, PLG, CD300C, CCL18, CXCL6, LGALS9, C5, F5, NMT1, CD27, IL24, CD59, LGALS7, APOB, CSF1, MFRP, PAK3, CASP2, CALR, LTBR, CCL11, HK2, SPOCK2, ISG15, CD48, CXCL12, SORCS2, REG4, C2, FAM3B, ACAN, CCL27, PCSK7, ICOSLG, ARPP19, UBB, TNFSF9, PDE11A, CA7, VCAM1, ESM1, FCN3, FUT3, TNFRSF12A, CMA1, HTRA2, CLEC4M, DSCAM, PRDX1, YWHAB, TLR2, PDGFA, HAMP, SERPINE1, TK1, TNFRSF13C, TNFSF11, TG, FGF20, HSD17B1, CHST15, EPHA5, ANGPTL4, TEC, ADGRE2, IL11, ACP5, ANXA1

Column: 41467_2025_66755_MOESM4_ESM.xlsx-SD14_-_Race_Interaction-Unnamed_2
Genes (9): FSTL3, IL5, LYVE1, CXCL13, RETN, AGER, CXCL5, PAPPA, C2

Column: 41467_2025_66755_MOESM4_ESM.xlsx-SD14_-_Race_Interaction-Unnamed_4
Genes (16): FSTL3, MAPK14, AGER, C2, CA1, SIGLEC6, GDI2, CXCL5, EIF4G2, LYVE1, IL5, PAPPA, IL2RG, SPHK1, CXCL13, RETN

Column: 41467_2025_66755_MOESM6_ESM.xlsx-SD8-Figure_5_Panel_A-Unnamed_1; 41467_2025_66755_MOESM6_ESM.xlsx-SD8-Figure_5_Panel_A-Figure_5_Panel_A_SomaScan_measured_in_TOPMed_Cohorts_Proteins_to_CHIP_Direction
Genes (22): AURKB, MPO, CCL22, PAPPA, LCN2, CA1, CXCL5, IL2RG, GCKR, SPARC, SCARF1, CCL17, KPNA2, CFP, FCER2, ADAM12, MAP2K4, CXCL13, EEF1B2, MAPT, IL23R, LYZ

Column: 41467_2025_66755_MOESM6_ESM.xlsx-SD9-Figure_5_Panel_B-Unnamed_1
Genes (48): CCL22, OPLAH, CYB5R2, CA1, DKK1, PRSS27, CD209, MANF, PER3, EGFL7, CLEC4C, ANXA3, SCRN1, APP, EBAG9, TCL1A, RAB11FIP3, DDAH1, AKT2, LAG3, CD1C, TYMP, JPT2, CETN3, NIT1, SUOX, EVI5, LCN2, RILPL2, DAG1, EDAR, MAX, CXCL11, AK1, FLT3LG, TJAP1, KLRB1, SEPTIN8, MAP2K6, PRG3, C9orf40, CEACAM8, CXCL9, HBEGF, CLEC4M, DAB2, IGF1R, BDNF

Column: 41467_2025_66755_MOESM6_ESM.xlsx-SD9-Figure_5_Panel_B-Figure_5_Panel_B_Olink_Proteins_Measured_in_UK_Biobank_CHIP_to_Proteins_Direction_1
Genes (46): FLT3LG, PER3, CETN3, BDNF, MAX, SEPTIN8, CXCL9, CD1C, SUOX, LAG3, DAB2, EVI5, CLEC4C, MAP2K6, MANF, EGFL7, CXCL11, CYB5R2, HBEGF, ANXA3, DKK1, PRG3, OPLAH, RAB11FIP3, CEACAM8, TCL1A, LCN2, SCRN1, PRSS27, DDAH1, EBAG9, RILPL2, CA1, DAG1, TYMP, AK1, CD209, NIT1, IGF1R, TJAP1, CLEC4M, EDAR, KLRB1, APP, JPT2, CCL22
